Paper: PMC11817755
Gene lists read by software from the paper's tables and supplementary files (Rummagene). Names were converted to human gene symbols, whatever the organism studied; row order is not kept.

Column: ijms-26-01144.nxml-Table_1-Gene
Genes (9): DMP1 DSPP GAPDH RUNX2 COL1A1 POU5F1 BGLAP THY1 BMP2
